Paper: PMC9398907
Gene lists read by software from the paper's tables and supplementary files (Rummagene). Names were converted to human gene symbols, whatever the organism studied; row order is not kept.

Column: 42255_2022_620_MOESM15_ESM.xlsx-Extended_data_3a-e-Unnamed_1
Genes (7): AMOTL2, LATS1, ANKRD1, CCN1, CXCL8, AXL, MYC

Column: 42255_2022_620_MOESM17_ESM.xlsx-Extended_data_4a-c-Unnamed_19
Genes (6): MYC, LATS1, CXCL8, AMOTL2, CCN1, ANKRD1

Column: 42255_2022_620_MOESM3_ESM.xlsx-Supplementary_Table_5-Unnamed_2
Caption: diagnosis of NAFLD and NASH. Clinical and biochemical characteristics are shown in Supplementary Table **1**  Supplementary Tables 1–6
Genes (21): AMOTL2, AXL, HAMP, CXCL8, ID2, ANKRD1, CCN2, GREM1, CD36, SREBF1, IL6, ID1, LATS1, CCL2, FASN, FABP1, CCN1, ID3, HPRT1, MYC, COL1A1
